Source: Rummagene, which extracts columns of genes from supplementary tables. Genes are given as human symbols even where the study used another organism, and not in the table's order.

Genes (6): IL18, IL1A, NLRP3, MX1, CXCL10, GAPDH
Column: 41598_2017_Article_16072.nxml--Genes
Caption: (40 ng) was used to synthesize the cDNA (Superscript kit; Invitrogen, Carlsbad, CA). cDNA (**1**)  Primers used for qPCR analysisZIKVCaspase 1Caspase 8NLRP3ASCIL1IL18MxAIFNaCXCL10GAPDH

Paper: PMC5700238
